Gene lists read by software from the paper's tables and supplementary files (Rummagene). Names were converted to human gene symbols, whatever the organism studied; row order is not kept.

Genes (1519): THOC5, RPL34, SCML2, CNNM4, RHBDF2, ANKRD12, FRA10AC1, DENND1A, RALGAPB, MON1B, CPSF7, ANAPC4, RBM6, RBMX, PRKAR1B, HNRNPC, LSM11, AAGAB, MCM3AP, TMEM51, EME1, TPD52L1, AEBP2, FKBP5, RPTOR, ANKRD17, DIP2B, DAP, TRIP12, TPMT, PACSIN3, NUP210, TMOD3, RETREG3, ZNF106, JPT1, HABP4, SLC7A11, WDR62, ARHGAP12, ARHGEF26, WAC, MCMBP, TASOR, RBM12, MIEF1, CHLSN, SAMD4B, MARCKSL1, PPP1R10, EDC4, BIRC6, TRAPPC10, CDK13, GOLGA4, SKP1, RBL2, SON, SOWAHC, PALM, TP53BP1, SF3A3, USP39, RBBP6, NCAPD2, PAXBP1, ESYT2, CRTC1, SMG9, EPHA7, MICALL1, CD44, MKI67, SUMO1, CAMSAP1, PIAS3, HNRNPAB, TIMM8A, CERS2, SLC35B2, POP1, HSP90B1, RBM7, GMPS, ITSN2, HNRNPL, XPO6, ARHGEF16, STT3B, BAZ1A, POM121C, PDAP1, GYS1, POGZ, MDC1, BSG, CAV2, TBC1D10B, NRBP1, SIPA1L1, PRPF38A, SORBS3, EDC3, PDCD4, KDM3B, RBM5, BLOC1S3, PPP1R7, TFAP4, SLC39A3, SEC16A, BACC1, SMC3, PSMF1, PPIP5K2, YWHAQ, PFKFB3, MPRIP, CARMIL1, RNF20, KDM2B, SEC62, SOX2, ATF7IP, SSH2, SYNRG, STK4, FAM53C, NGDN, ZNF608, NAF1, OSBPL9, SETD1A, SMARCD2, CRK, SPIRE1, NCOR2, RPS6KC1, CCNH, ACIN1, SNW1, FAM219A, TAF7, CIC, KHSRP, AFDN, RABGAP1L, SART3, GTF3C1, CASC3, IVNS1ABP, RTN4, SLC26A2, SBNO1, ABCF1, TFDP1, ULK1, EIF2A, MARF1, SPP1, PAICS, KIF3A, PPP4R2, CHD8, ASPSCR1, PTPN2, MCRIP1, TXNRD3, MAPK1IP1L, MAGEA4, WRAP53, SALL2, BRPF1, PRCC, DYNC1H1, FARP1, UNG, LMNB1, TRA2B, MCRS1, SMARCAD1, PML, SNX27, DDHD1, FIP1L1, SRRM2, GSE1, DNM1L, SKIC2, ADD3, SNX1, TLK2, KTN1, ZRANB2, FXR2, PABIR1, EIF3G, RRP15, TAF2, ZYX, TK1, SCAF11, OSBP, CTNND1, CFL1, PCDH18, XPO4, PANK2, RSL1D1, DDX51, USP20, MAP3K7, RBM10, MAP4, LUZP1, DNMT1, MIER2, CARHSP1, BCL2L13, FGD1, NUP35, PUM2, SLTM, MYBBP1A, SRSF1, MAPKAP1, WRNIP1, MSL3, ZBTB3, WAPL, MGME1, KGD4, IFNAR1, WDHD1, EIF3B, DDX20, CEBPZ, LEMD3, PTPRA, LSG1, UTP18, WDR11, ZMYM4, LRCH3, TAF10, VGLL4, ZDHHC5, CCDC9, EPB41, REPS1, ZMYND8, PPA2, HDAC1, RNF213, CCNY, COPA, PAK4, ACAP2, HMG20A, SLC12A2, TACC2, TRIM28, ARHGAP1, MCM4, ASMTL, CHTF18, UNC93B1, YBX1, CTPS1, CD2BP2, PHKA2, DHX16, TNS3, LSR, SAP30L, AHCTF1, KIF1A, PABPN1, DTD1, TASOR2, CHCHD3, EPS15L1, POLR1G, GPHN, FCHO2, HNRNPUL2, H1-5, KHDRBS1, MARCKS, CDV3, PA2G4, SRSF6, TGOLN2, ARFGEF1, KSR1, PRDM2, ABCC4, AP3B1, AKAP1, NKTR, APEH, PFKFB2, PPP1R12A, STK3, HACD3, STRN, PCNP, BRD8, AIFM1, CHD4, VIPAS39, DAPK1, RECQL5, PDS5B, TCEA1, AKAP13, EAPP, RANBP2, CHERP, SUCO, TOP2B, COG4, BUD13, PATJ, ZC3HC1, BNIP2, ATRX, BAZ1B, PRPF38B, RBSN, KDM1A, OSBPL11, CAPZA1, PSMD2, ATAD1, CHMP2B, ZMYM2, SCAF1, MTMR2, TFIP11, PRR12, ALKBH5, ZC3H4, TBC1D5, ADGRL2, CDS2, RPL23A, ROCK1, RPS17, NASP, MACF1, ADAM17, MTF1, NPM3, EEF2, PBXIP1, NUP153, EIF3A, TOR1AIP1, EXOSC9, GTF3C3, SURF2, NUDC, SRSF5, FYTTD1, NMD3, NACA, CPSF1, PRKD2, DNAJC5, YJU2, NSUN2, C9orf78, EIF4ENIF1, DCUN1D5, SIPA1, RPRD2, MYPN, TPX2, PHF21A, PIEZO1, EP300, BCL7C, LEO1, DIS3L2, PWP1, L3MBTL2, CEP170B, CTNNB1, RBM20, ATXN2, DEK, VPS26B, KMT2C, NRDC, MORC2, CHD7, FKBP15, ARK2N, OGA, API5, PHF3, BET1L, MAGED2, PHRF1, USO1, ARHGEF2, TPD52L2, ZBTB21, CCAR2, FMNL2, NRCAM, TOP2A, PHACTR4, GINS4, BAP1, RIOK1, DNAJC21, PXN, RTF1, TMEM131, JUND, NDRG3, GDI2, ZC3H14, WIPI2, TTC33, ZC3H8, ESCO2, GNL1, SEC31A, GTF3C4, SERBP1, FNBP4, PHF2, VPS51, LENG8, NHSL3, TOE1, YEATS2, IKBKB, HARS2, TECPR2, NECTIN1, EPB41L1, VAPB, PGRMC2, MIOS, ATF2, PAGR1, EIF3J, IGF2R, CUL4A, GPN1, KAT6A, KMT2B, UBE2Z, SNRNP27, VIM, OCIAD1, EPN2, SRRM1, IGF2BP1, YAP1, SUPT5H, SRSF3, LRBA, RAB7A, CLK3, TCOF1, ZNF280C, DARS1, MRTFA, VCPIP1, EFR3A, YBX3, PPP1R35, TMEM87A, PPP6R3, PRKAR2A, USP10, BICRAL, IPO5, PDHA1, CDC42BPB, HSPB1, PACS1, STX6, ARAF, AKAP12, RAB12, PATL1, HNRNPA1, RBM26, GAK, RPAP3, JUNB, PKP2, ANK3, APC, DOT1L, PUM1, EIF5, IRS1, FOXO3, NUMA1, TLN1, STK26, PPIG, LRCH4, MARK3, ABLIM1, OTUD5, PSMA3, PRKAB1, MYH9, HSPD1, SMARCC1, PHF6, RALY, RIC8A, PSMD1, SUB1, ARHGAP17, PRRC2A, RAPGEF6, CCDC86, RPRD1B, ZNF638, DNAJC17, KPNA2, GATAD2B, ERBIN, PCDH7, SNIP1, HLTF, HSF1, SF3A1, SFSWAP, NCAPG, FOXK1, KIAA0930, EHBP1, POLE3, RCC1, DDX47, YLPM1, MPP2, SLC4A2, U2SURP, LYSMD1, TRMT1, BYSL, WDCP, NUP98, ZFC3H1, NUP155, MAPK1, RAD9A, ATG9A, INTS10, SAP30, HEXIM2, EP400, EIPR1, CAP1, ZC3H11A, BRD4, SNTB1, BRCA1, CCAR1, PEA15, RNF185, MAP1S, PPFIBP1, RCOR3, PCF11, SQSTM1, ADAM9, ERF, TMX2, DDX3X, ADNP, HMGXB4, MED1, TAOK1, ZFP91, OGFR, MCM3, UBXN7, PTPN12, MED19, USP34, POU2F1, NUP188, NEMF, EIF1AD, PELP1, MPLKIP, BOD1L1, HNRNPD, RAPH1, MXRA7, CCNB2, H1-3, DDX42, PRPSAP2, BAG3, NPM1, TRPS1, RBM39, TSLIG2, C9orf40, OSBPL8, OTUD4, RFFL, NUP107, CAMSAP2, SRC, TACC3, DKC1, NUP93, BCL2L12, LMO7, INPP5F, MCM2, ERCC5, KMT2D, CLIP1, GPBP1, PKN2, PHAX, STX4, RPS6KB2, RAB11FIP5, CHL1, KHDC4, SET, GJA1, MAP1B, NUFIP2, C2CD5, SUDS3, ZNF784, HMGN1, USP48, SORBS2, TRPV2, AFF4, CTDP1, SMARCA5, ARID3A, EIF4A3, STMN1, PEAK1, WWOX, TAF6, NUP88, TADA3, LRRFIP1, TMPO, HDAC4, EIF4H, DCAF6, USP8, UBR4, FNDC3B, PRPF40B, TOPORS, RNASEH1, KLC2, GIT1, TJP1, PRPF3, MSH6, TRIM24, EFHD2, HJURP, YY1, CAMSAP3, RAVER1, CIZ1, CLASP2, LASP1, TERF1, HTATSF1, LARP7, PYCR2, NAP1L4, KDM2A, RBBP5, NUP160, TMEM209, MYO5A, TBC1D9B, MTDH, KIF2C, HNRNPA3, RCOR1, SF3B2, RBM12B, NUCLEOLIN, DHX34, PDLIM4, IRF2BPL, NIBAN2, SF3B1, TRA2A, KIAA1143, PNN, BNIP3L, PARD3, HERC2, TERF2, ATAT1, BLTP3A, HNRNPK, RNF113A, STK10, CGN, MPHOSPH8, DCP2, ABRAXAS2, TGS1, ZBTB7A, AKT1, MYH10, HNRNPU, ZC3H18, PLEKHA5, BBX, UBR5, IWS1, TLE1, CCM2, TSC22D4, BAIAP2L1, EGFR, FAM174C, CDK12, NUP58, NFRKB, AMPD2, ZNF768, CLASP1, ARHGEF18, ZNF652, BRAF, PEX14, TLE3, CEP43, RABL6, MIA3, AHNAK, BABAM1, MED12, OXSR1, CERS6, NF1, RBM25, DYNC1LI2, C1orf35, EVI5, PRKAR1A, MED24, MTFR1L, HS1BP3, DLG1, CEP131, SRGAP2, RAF1, LAT2, ARHGAP35, KAT8, USP40, DBNL, CDC23, MAPT, PTGES3, SH3KBP1, TRIP10, NCAPH2, DYNC1LI1, DSN1, CUX1, ABI2, FAT4, LIG1, ASCC2, NFATC2IP, ARGLU1, SLX4, PRRC2C, LMNA, PRMT3, CHMP3, H1-10, HIRIP3, SRSF2, SENP7, SRP72, PGAM1, NIFK, CDYL, ABRAXAS1, TMX1, POLR2A, HMOX1, HDGFL3, ANKRD11, AKT1S1, MAVS, RRP1B, GAPDH, PURB, R3HDM2, SH3GL1, TPI1, SMIM13, THAP12, PRRC2B, ZC3HAV1, PI4KB, NFIB, NEDD1, F11R, AMFR, TMEM94, PIK3C2A, C19orf47, UBAP2L, CHAF1A, POLR1F, NCKAP5L, SLC4A1AP, STAT1, RBM15, ANKHD1, PRPF31, UFD1, ADD2, SAP130, SETDB1, CCDC6, RPS3A, TOMM70, GATAD2A, UIMC1, ENTR1, ANAPC1, TSPYL2, PRKACA, INF2, DCAF8, EMD, FAM53B, CEP170, MIER3, KDM1B, CAVIN2, EIF4B, ALDOA, QSER1, ZNF609, PCM1, KPNA3, CTR9, PPFIA1, MAP7D1, WDR44, AAK1, TJAP1, YTHDC2, PALM3, ZFYVE19, MAPK3, ZCRB1, ZNF830, TMEM201, NAA10, BRD3, RTN3, PPP1R3D, AATF, RRM2, TRAPPC12, EPRS1, DGCR8, BCKDK, KAT7, ARID1A, CDC5L, RALGAPA1, ZFR, ARHGAP5, DST, PRKRA, THRAP3, ITPRID2, ITSN1, KNOP1, PPHLN1, RPS6KA1, USP7, SAC3D1, ROCK2, LARP1, FLNA, CDC42EP4, PAXX, SYAP1, EIF3H, UPF3B, WEE1, FAM117B, PPP4R3A, FBXL20, TMF1, NONO, WBP11, H1-2, GPATCH1, SNX25, IGF2BP2, RPS6KA3, SSB, NXF1, NUCKS1, PAFAH1B2, PIAS1, DDX54, MMACHC, SERINC1, PPP2R5D, HEXIM1, PPIL4, POLD3, CTTN, DPM1, HCFC1, BCOR, HUWE1, THOC2, PABIR2, EIF2S2, ARHGEF11, MYEF2, LEMD2, REEP4, PSMD9, PHLDB1, PTS, TIMCC, CHD3, STRIP1, NIPBL, CLK2, SND1, NSFL1C, PNISR, LRWD1, MGA, HDGF, CAPZA2, SH3BP5L, MYO1C, DDX10, ABI1, LAS1L, MTX3, FTSJ3, NCOR1, EPS15, CBX5, PRPF40A, RAD23B, C17orf75, MECOM, TICRR, TCEAL3, THUMPD1, FHOD1, ZNF579, MPHOSPH10, RPS2, RRBP1, EPHA2, UTP20, PGM3, ILRUN, SETD2, TNRC18, ATP2A2, BCLAF1, INTS1, USP47, GAPVD1, SRSF11, AHNAK2, MTBP, RMDN3, PAK1, CCDC43, WASHC2C, HNRNPDL, FLII, TRAFD1, LSM14A, NAP1L1, SP100, SETX, BICRA, CASZ1, WDR75, ZNF687, ACACA, PIP4P2, TBC1D22A, KRI1, RAB11FIP1, SLC20A2, UPF1, FNBP1L, RANBP3, RTTN, AKAP11, MDN1, RRP12, EPB41L2, YWHAZ, PNKP, MYSM1, STIM2, SMG1, SMN1, VIRMA, SLAIN2, MARK2, MEF2D, GPALPP1, NR2C2, SAP30BP, CCDC88A, SZRD1, EMSY, EAF1, DDX24, SMARCE1, ARL6IP4, ISY1, DDX41, WDR20, ARHGEF7, HAUS6, ATG16L1, MPHOSPH6, PRKAR2B, RBM17, CIRSR, STUB1, FAM234B, SMG7, EHBP1L1, TOPBP1, HDAC2, SEC61B, C2CD2L, SUPT16H, MAP1A, NOP14, DENR, RPLP2, SGPP1, PTPN1, ZNF655, CYBRD1, TFDP2, VDAC2, ZMYM3, FERMT2, XRCC6, SNTB2, SUPT6H, VDAC1, PRP4K, HNRNPUL1, SMC4, SPTAN1, PI4K2A, BCKDHA, DNAJC1, NUP50, DCP1B, MOV10, DENND4C, PIAS2, PRKCA, CCNK, MAP3K2, TOM1L1, RBM19, ARID3B, BRF1, RSRC2, DVL2, ABL2, NHSL1, XRN2, CNOT12, DDB2, NSRP1, CRTC3, ZNF217, SDK2, C1orf52, RNF214, RB1, FAM177A1, PAK2, SPINDOC, SURF6, SPTBN1, LIN54, SH3PXD2A, SYMPK, BCR, TFPT, RBM33, ILKAP, MAP2, PYGO2, LRRFIP2, PCBP2, PPAN, CCNYL1, SLC4A7, ALS2, DHCR7, PLEC, ADAR, COPB2, PCYT1A, SAFB, CNOT2, DNAJC2, ZNF316, DAXX, RBM23, NUP214, SART1, ZNF281, WIZ, ADAM22, EIF4EBP1, EPHA3, SIN3A, RAD18, ADSL, ERCC6, TAF12, TMSB4X, VPS13D, DUT, PDE4D, TRIM33, CDC20, DFFA, GOLGA5, CLN3, CERS4, WNK1, NHERF1, SNX15, LARP4B, ZDHHC20, ARID4A, SNRNP70, MCRIP2, SSRP1, CHD9, CLASRP, PTMS, STRN3, CLDN11, DCP1A, DPYSL3, SLC38A1, RANBP10, DIDO1, FUNDC2, RFC1, CHAF1B, RBM14, ANK2, ADD1, RSRC1, DOP1B, TALDO1, ZNF592, PCBP1, SNRNP200, MED9, CLPX, MTCL2, SLC16A1, KLC1, XRCC4, ZC3H13, HSPH1, MAP4K4, CEP68, UBL7, CANX, HNRNPH1, NOLC1, SENP3, ANKRD13D, ABCC5, USP15, PGK1, MAP3K20, CHAMP1, NMT1, RIF1, EIF4G3, ETV6, SDAD1, HDLBP, HDGFL2, NELFE, PGRMC1, DPF2, HMGCS1, MAPK14, NMT2, CCNL1, CDK7, PHC3, AGFG1, TWF1, CAAP1, ATG2B, MACIR, EBAG9, GRIPAP1, LIN37, LRP4, SNAPIN, NBN, LIMA1, RER1, CWF19L2, MTA1, CDCA8, SMARCC2, PRKAB2, USP6NL, SARNP, PSIP1, WDR77, MINK1, RPL12, SKP2, RFX7, CDK1, SAMD1, DOCK7, MTCL1, GTF2F1, UTP14A, TOX4, RERE, ESF1, KIDINS220, RALGAPA2, TMEM230, TBX3, GBF1, EIF4G1, RBM8A, HP1BP3, SIK3, YTHDC1, GDAP1, MAPK8IP3, CCDC82, GIT2, SYNJ2, MTRES1, SCFD1, PARD6G, ITPR3, HSP90AA1, CFL2, STAU1, ARHGAP32, CLINT1, U2AF2, BMS1, CTPS2, PRDM10, TXLNA, CALU, PHF8, REEP3, PTMA, MFAP1, NFIC, WWTR1, STIM1, PTOV1, CPD, AGGF1, USP14, PROSER2, PRKDC, NKAP, IRF2BP1, WTAP, PTDSS2, BRD2, WRN, WDR33, FUNDC1, LPIN2, CDC37, SRSF9, ACSS2, SSBP3, EFTUD2, RUBCN, PRRX1, VPS50, ZNF358, DDX21, WDR26, ARRB1, RIOK2, EIF5B, DVL3, BAG6, ANKS1A, NELFB, NOL4L, HSPA4, MYO9B, USP9X, MTA2, SF1, FANCD2, POLDIP2, NCAPD3, NBAS, PSEN1, WDR70, ARID4B, NEDD4L, NOC2L, CAVIN1, MFF, GTPBP4, LAMTOR1, PLEKHG2, CDC26, ARFGAP1, VCL, SLC1A5, SUPT20H, ACLY, RRP9, PPP1R14A, ZNHIT3, NOL9, CDCA3, BMI1, PNMA8A, RELL1, GTF2I, CAD, TCF3, JMJD1C, MIDEAS, SEC22B, ATF7, MYO18A, NOP56, SRPK2, ACBD5, REPIN1, ATN1, EEF2K, SLC9A1, RBM15B, BCL9L, ZNF639, GPATCH8, XPC, CPSF2, EEF1D, FAM193A, SMARCA1, MPZL1, CMTR1, AAAS, PPP1R18, RETREG2, PBX2, CLUH, COG1, FAM169A, PKP4, EHMT2, RLF, ILF3, WASF2, NELFA, GIGYF2, IARS1, SCAF4, TP53BP2, SLC39A10, PARN, G3BP1, SRSF10, SLU7, CLSPN, HSD17B4, MAD1L1, DDX46, PDGFRA, SIRT1, EML4, PDS5A, GPATCH2, DDX55, DSTN, EI24, CWC22, MAP2K2, HNRNPA2B1, ARAP1, SDE2, ERRFI1, MLLT1, LRRC47, GCFC2, CRTC2, ASAP2, ARFGAP2, AVEN, PDIA6, GOPC, SCAMP3, CLNS1A, CSTF2, GPS1, LMNB2, CTNNA1, ASH2L, ZNF318, SACK1H, FXR1, RALBP1, MRE11, TPR, IBTK, ISL2, MAF1, LIG3, SLC35H1, SRRT, KRR1, IRF2BP2, LNPEP, TMCC1, FOXK2, MRGBP, FBXO4, TERF2IP, SHC1, BUB1, UBE2J1, RPS3, ATP2B1, YWHAE, RAB6A, MATR3, SGTA, MEPCE, CIT, CNNM3, AXIN1, KMT2A, VAMP4, DBN1, PPP6R1, MAX, TMX4, HNRNPLL, SCRIB, MLF2, ASAP1, SKA3, EEF1B2, BCLAF3, RRAGC, CENPA, XRCC1, CDCA7L, USP24, NDRG2, TOMM22, SRPK1, ANKLE2, RANBP1, LATS1, NOP2, ATXN2L, RPS6
Column: 41698_2022_296_MOESM3_ESM.xlsx-13-Gene_names
Caption: We were able to quantify 10,47**2**  Supplementary_table_2

Genes (141): EPHB4, TNS3, EPHA2, EIF1, HNRNPM, ANXA5, CAVIN1, CFAP298, SLC38A2, G6PD, ABI1, TRA2A, ANXA1, PLCG1, SDCBP, CAP1, FGFR1, CPNE3, ATM, NSFL1C, INPPL1, CBL, NUCB1, CDV3, HINT1, HSPA4, RPS17, RPS2, CRK, WASL, HP1BP3, RSF1, GAB2, ITSN2, HIPK3, SNRNP70, ARHGAP35, EPHA7, SRSF1, NHLRC2, ERRFI1, DBI, PDGFRA, LDHA, SRSF3, CDK1, AFAP1L2, VIM, CALU, PKM, PRKCI, EPHA3, JAK2, PTPRA, PIN4, IRS1, VASP, CFL1, CLTC, NPM1, ERH, HNRNPA3, RPS10, H4C1, SON, RPL27, MAPK3, TCOF1, HGS, TXNRD1, HNRNPA1, PXN, TRA2B, MATR3, RPL15, NUDT5, PTTG1IP, DLG1, MAPK14, PJA2, KHDRBS1, CRKL, PIK3R1, ATIC, MAPK12, CDK3, ABI2, NUCKS1, PTK2, RBM10, CDK5, BCR, TLN1, MAPK7, CASKIN2, PTBP1, HSPE1, LMNB1, BRK1, HNRNPA2B1, HSPA5, TMED10, NUCLEOLIN, ESYT1, CPNE1, ATP1A1, TNK2, BCLAF1, ENO1, RTF1, PHB2, SPTAN1, S100A10, MTHFS, SRP14, SIRPA, VCL, PPP1CA, PRP4K, PDIA4, MPZL1, ABL2, PTPN11, ERP29, CRIP2, VTA1, LMO7, MAPK1, PALS1, NAXD, CILK1, CDK2, STAT1, STAT3, GIT1, TNS2, RPSA, HNRNPA0, PTPRE, SSB, MAPK9
Column: 41698_2022_296_MOESM3_ESM.xlsx-14-Gene_names
Caption: We were able to quantify 10,47**2**  Supplementary_table_2

Genes (169): TXNRD1, TCOF1, RAB13, HGS, HSPE1, RPS17, PXN, DCTN2, VIM, FKBP4, NAXD, G6PD, SERBP1, CRIP2, DLG1, SLC38A2, HNRNPA2B1, GJA1, DBI, LDHA, ITSN2, EIF1, NHLRC2, TNS3, HINT1, EPHB4, SDCBP, HIPK3, NUDT5, RPS2, ATP1A1, NUCLEOLIN, PTBP1, TLN1, STAM, PCDH7, EPHA2, BAG3, VASP, CTTN, BAIAP2L1, CFL1, CLTC, SRP14, RPL27, MAPK7, HSPA5, PPP1CA, INPPL1, MTHFS, PTPRA, APLP2, PIKFYVE, MPZL1, NCK1, ERRFI1, TRA2A, ESYT1, TNS2, GIT1, RBM10, STAT1, CDV3, ARHGAP35, CDK1, TMED10, HP1BP3, CPNE3, SLC39A3, FLOT1, PTPN11, CALU, ANXA1, CPNE1, CAVIN1, PTPRE, PARD3, PRP4K, HNRNPA3, HNRNPA0, ERH, CDK3, NSFL1C, S100A10, JAK2, ATM, RPS10, RTF1, MAPK12, RASSF1, EPHA7, MAPK9, CRK, TNK2, SPTAN1, MAPK1, NUCB1, CRKL, BCR, PALMD, SNRNP70, ABL2, ACTN1, ERP29, PHB2, VTA1, SRSF1, TYK2, PDCD6IP, ERBB2, MAPK14, NPM1, RACK1, MATR3, KHDRBS1, PALS1, BCLAF1, FGFR1, SIRPA, CBL, PRKCI, PIN4, PTK2, VCL, WASL, PDGFRA, LSR, SRSF3, PLCG1, RIN1, APP, ATIC, PKM, SON, F11R, DYRK3, ABI2, YWHAZ, ALDH1A1, ABI1, AFAP1L2, CDK5, HNRNPA1, AHNAK, PDIA4, STAT3, CDK2, PIK3R1, EPHA3, HSPA4, PTTG1IP, RPSA, TRA2B, MAPK3, CASKIN2, IRS1, SSB, CILK1, RPL15, CAP1, ENO1, RPL8, GUK1, GJC1, CFAP298, ANXA5, BRK1, GAB2, DCBLD1
Column: 41698_2022_296_MOESM3_ESM.xlsx-15-Gene_names
Caption: We were able to quantify 10,47**2**  Supplementary_table_2

Genes (134): CILK1, PRP4K, MAPK9, NPM1, LMNB1, RPS17, TYK2, TNK2, PDGFRA, RBM10, G6PD, PTPN11, HNRNPA0, EPHA2, ATIC, CASKIN2, ITSN2, NSFL1C, PPP1CA, NUCB1, DBI, CTNND1, HIPK3, NUCLEOLIN, FGFR1, CDK1, EPHA7, ATP1A1, CDK5, CDK2, JAK2, SRSF1, ERH, EIF1, CAP1, PIN4, CTTN, MPZL1, ABI1, MAPK14, RPL27, DCBLD1, PXN, VCL, HGS, TRA2B, TXNRD1, MAPK12, HNRNPM, TLN1, ENO1, CFL1, SSB, HSPE1, IRS1, GIT1, MAPK1, ERP29, SDCBP, AFAP1L2, CRKL, HNRNPA1, VTA1, KHDRBS1, ANXA5, HNRNPA2B1, PARD3, F11R, CFAP298, WASL, RPS10, SPTAN1, CDV3, TNS2, TNS3, BCR, YBX1, ANXA1, ABI2, INPPL1, LSR, STAT1, ARHGAP35, PTTG1IP, ESYT1, PTK2, MATR3, RPL15, MAPK7, NHLRC2, PLCG1, STAT3, HNRNPU, PHB2, PTBP1, PIKFYVE, SERBP1, VIM, BCLAF1, SLC38A2, NUCKS1, PTPRE, CPNE3, CALU, CBL, ERRFI1, PIK3R1, DLG1, HINT1, CRK, SON, RTF1, SRP14, HSPA4, PTPRA, NAXD, MAPK3, PKM, SRSF3, CLTC, RPSA, CAVIN1, LMO7, BRK1, EPHA3, PALS1, BAIAP2L1, MTHFS, SNRNP70, TRA2A, VASP, HNRNPA3, CDK3, LDHA
Column: 41698_2022_296_MOESM3_ESM.xlsx-16-Gene_names
Caption: We were able to quantify 10,47**2**  Supplementary_table_2

Genes (112): NHLRC2, SPTAN1, ATM, AFAP1L2, VASP, CDV3, G6PD, SRP14, SLC38A2, INPPL1, PPP1CA, ANXA5, ATP1A1, DLG1, SRSF3, SRSF1, BCR, DBI, HNRNPA0, PTTG1IP, MAPK7, HSPE1, PRP4K, MAPK3, PTBP1, TXNRD1, PTK2, GIT1, NPM1, PDGFRA, ARHGAP35, LMO7, HNRNPM, JAK2, NUCB1, PKM, TRA2A, RBM10, EPHA2, MAPK1, ATIC, SON, VIM, MAPK14, RPS10, F11R, SNRNP70, STAT3, CLTC, ABI1, TNK2, CILK1, NAXD, PTPN11, ENO1, MATR3, NSFL1C, ABI2, ERP29, CAP1, MAPK12, HINT1, MAPK9, HSPA4, MPZL1, ITSN2, CDK5, PTPRE, CBL, HIPK3, TNS2, VTA1, BRK1, SSB, HNRNPA1, PXN, CDK1, HSPA5, ESYT1, CRKL, MTHFS, PIK3R1, TNS3, VCL, BCLAF1, CRK, SDCBP, TCOF1, NUCKS1, CFL1, CTTN, FGFR1, CTNND1, CDK2, HGS, EIF1, PHB2, ERRFI1, ERH, HNRNPA2B1, CASKIN2, PLCG1, PTPRA, LDHA, PIKFYVE, CDK3, TRA2B, EPHA7, WASL, RPL27, ANXA1, STAT1
Column: 41698_2022_296_MOESM3_ESM.xlsx-17-Gene_names
Caption: We were able to quantify 10,47**2**  Supplementary_table_2

Genes (128): CPNE1, PTTG1IP, RPS17, NAXD, ATIC, HP1BP3, PTPRA, PIK3R1, STAT3, CDK2, ANXA5, VCL, TCOF1, EIF1, RPSA, RPL27, CDK1, CFL1, HIPK3, ENO1, BCR, RPS10, RBM10, HNRNPM, RTF1, LMO7, PTPN11, PLCG1, EPHA7, VTA1, GIT1, BCLAF1, HNRNPA1, TNS3, PALS1, CAP1, CDV3, INPPL1, CASKIN2, ATP1A1, PTBP1, RPS2, SON, RPL15, DLG1, PXN, PDIA4, SIRPA, STAT1, PRP4K, PTPRE, NHLRC2, ITSN2, SPTAN1, PIN4, HSPE1, TNS2, GAB2, TXNRD1, ERP29, HSPA4, KHDRBS1, CDK3, MPZL1, SDCBP, PHB2, VIM, HNRNPA3, CRKL, SRP14, NUCB1, TMED10, EPHB4, MAPK3, ESYT1, LDHA, G6PD, MAPK12, NPM1, AFAP1L2, CPNE3, FGFR1, CALU, SRSF3, MTHFS, CILK1, HGS, MAPK14, NUCKS1, MATR3, PTK2, ERH, PJA2, JAK2, SNRNP70, HINT1, ABI1, ABI2, TNK2, ARHGAP35, BRK1, PPP1CA, H4C1, SLC38A2, SRSF1, CLTC, TRA2A, CFAP298, HNRNPA2B1, PKM, MAPK9, SSB, WASL, HSPA5, EPHA2, NUDT5, TRA2B, NSFL1C, HNRNPA0, CDK5, TLN1, MAPK1, ERRFI1, PRKCI, CRK, DBI, EPHA3, VASP
Column: 41698_2022_296_MOESM3_ESM.xlsx-18-Gene_names
Caption: We were able to quantify 10,47**2**  Supplementary_table_2

Genes (159): RPL8, ABI2, DLG1, ERBB2, SRSF3, SRSF1, TXNRD1, IRS1, CASKIN2, FLOT1, PTBP1, CBL, MATR3, STAM, VCL, GAB2, CDK2, RPS2, SNRNP70, NUCLEOLIN, ABL2, ERP29, CRK, BCLAF1, VASP, TNS3, VIM, CFAP298, SSB, AFAP1L2, PALS1, MAPK1, MAPK3, ANXA5, RPSA, MAPK7, MPZL1, CDK5, PARD3, CPNE3, PDIA4, HNRNPA2B1, PIN4, JAK2, ERH, BAG3, CPNE1, RPS17, ANXA1, VTA1, ENO1, PTPRE, DCBLD1, NPM1, TRA2A, BRK1, ABI1, ERRFI1, ATP1A1, FKBP4, EPHA2, CDV3, YWHAZ, HNRNPA3, TNK2, SDCBP, RIN1, ESYT1, TLN1, SRP14, TCOF1, CAVIN1, TNS2, LDHA, PXN, NSFL1C, MAPK9, APP, CDK1, EPHA3, CFL1, BCR, TRA2B, RBM10, CAP1, GJA1, F11R, PTTG1IP, NHLRC2, PKM, CRIP2, RPL27, ATIC, RAB13, ALDH1A1, WASL, EIF1, TYK2, PIKFYVE, PTPRA, AHNAK, HIPK3, EPHA7, HSPA4, TMED10, GJC1, RTF1, RPS10, CLTC, KHDRBS1, MAPK12, PHB2, DCTN2, PRKCI, G6PD, STAT1, FGFR1, PALMD, HNRNPA0, SPTAN1, STAT3, PDCD6IP, PRP4K, MTHFS, PIK3R1, INPPL1, APLP2, SON, CDK3, ITSN2, ARHGAP35, PTK2, CILK1, PCDH7, HSPE1, NUCB1, ACTN1, PPP1CA, PLCG1, NAXD, HSPA5, PTPN11, EPHB4, CRKL, LSR, RPL15, NUDT5, MAPK14, GIT1, HNRNPA1, HGS, SLC38A2, BAIAP2L1, SLC39A3, RACK1, DBI, SIRPA, DYRK3, CALU
Column: 41698_2022_296_MOESM3_ESM.xlsx-19-Gene_names
Caption: We were able to quantify 10,47**2**  Supplementary_table_2

Genes (125): BCR, HINT1, VCL, RPS10, EIF1, ERP29, DLG1, CFL1, ATP1A1, LMO7, MAPK12, HIPK3, CPNE3, YBX1, ITSN2, PTBP1, STAT3, WASL, TLN1, ANXA1, VTA1, TNS3, PIKFYVE, CDK1, HNRNPA0, HGS, FGFR1, LDHA, HNRNPA3, NUCKS1, BRK1, DCBLD1, LSR, VIM, RPL27, CTNND1, TNK2, PTPRA, DBI, RPL15, SNRNP70, BAIAP2L1, MAPK1, F11R, MAPK7, ENO1, EPHA7, SRSF1, STAT1, PALS1, SERBP1, MAPK3, PKM, PLCG1, PRP4K, CRKL, MTHFS, PTTG1IP, NAXD, ERH, CBL, RPSA, RTF1, SRSF3, SPTAN1, ATIC, CAP1, HSPE1, SSB, CDK5, HNRNPA1, PTPN11, MATR3, ANXA5, CDK2, CLTC, CRK, AFAP1L2, PPP1CA, MPZL1, BCLAF1, ESYT1, MAPK14, ABI1, INPPL1, PXN, CILK1, PIK3R1, PTPRE, HNRNPA2B1, JAK2, SON, RPS17, EPHA2, G6PD, NPM1, SRP14, ERRFI1, CTTN, PIN4, PHB2, CDK3, GIT1, PARD3, CFAP298, ARHGAP35, NHLRC2, CASKIN2, SDCBP, RBM10, MAPK9, TRA2A, KHDRBS1, NSFL1C, TYK2, PTK2, HNRNPM, ABI2, CDV3, TNS2, TRA2B, VASP, NUCB1, TXNRD1, HSPA4
Column: 41698_2022_296_MOESM3_ESM.xlsx-20-Gene_names
Caption: We were able to quantify 10,47**2**  Supplementary_table_2

Genes (107): CLTC, EPHA2, TNK2, DBI, TXNRD1, CTNND1, HGS, NPM1, WASL, PLCG1, TCOF1, MTHFS, LDHA, GIT1, CDK1, SRSF3, F11R, NUCB1, ERP29, SDCBP, MAPK9, ITSN2, PKM, ABI2, HNRNPA1, PTBP1, DLG1, ENO1, HSPA4, PTPRE, MAPK7, SRSF1, RBM10, LMO7, CRKL, VASP, BCR, TNS3, AFAP1L2, HIPK3, STAT1, TRA2B, ATP1A1, NSFL1C, CDK5, MPZL1, ERH, PHB2, SRP14, CDK2, CTTN, PTPN11, CRK, HSPA5, ARHGAP35, PTTG1IP, INPPL1, MAPK3, RPSA, MAPK14, PIKFYVE, NUCKS1, BCLAF1, PIK3R1, ESYT1, RPL27, CASKIN2, CDV3, PTPRA, PXN, VCL, EIF1, HNRNPM, BRK1, CDK3, G6PD, SSB, CAP1, RPS10, HNRNPA2B1, SON, FGFR1, CFL1, STAT3, HNRNPA0, CILK1, ERRFI1, TNS2, EPHA7, SPTAN1, VIM, PTK2, VTA1, CBL, ABI1, MATR3, SNRNP70, TRA2A, PRP4K, NHLRC2, ATIC, MAPK12, NAXD, ANXA5, MAPK1, PPP1CA, HSPE1
Column: 41698_2022_296_MOESM3_ESM.xlsx-21-Gene_names
Caption: We were able to quantify 10,47**2**  Supplementary_table_2

Genes (581): LDHA, CUX1, RIMOC1, EMG1, PRRC2B, STAT1, TNS2, ERH, NSFL1C, ARHGAP12, DLG3, ESYT1, RAPH1, RPL18, PHB2, HNRNPM, PKM, ARHGAP35, EIF4A3, RACK1, CTPS1, THRAP3, CCDC88A, KATNB1, VIM, CAP1, ASH1L, AFAP1L2, VTA1, HNRNPA1, TFRC, HGS, ITSN2, ROCK1, ALDH1A1, DNAJB1, FNBP1L, TCOF1, SSBP1, PSMC2, CPNE1, FRS2, SERBP1, LIMD1, KHDRBS1, EMD, PIK3R3, SMC1A, PPP1R11, TYK2, NOLC1, SDC4, BRK1, GIT1, PRRC2A, IK, PSMA2, CCNJL, DYRK3, NUFIP2, RTF1, ZFHX3, GANAB, CD8B, TTN, AGFG1, KIT, LDHB, BCAR1, SLC25A16, ATIC, CDK3, MAPK7, ATM, ZC3H15, MTPN, CLMN, TRA2B, ZFP62, ERRFI1, HNRNPH1, UBE2L3, EIF4B, PDIA4, S100A10, RPL27, BCAR3, CTSK, CAVIN1, GJA1, KRI1, ABI1, RPL4, ZNF532, PTPRE, PALS1, DMD, TMED9, APLP2, VASP, ZNF133, RPL15, PAPSS1, HNRNPF, CDK1, LHPP, RCN2, ZNF598, CALB2, CC2D2B, YBX1, SLC4A7, PTBP3, RASSF1, G6PD, RPL12, HINT1, NES, NUCB2, PGM2L1, LAPTM4A, IBA57, BCLAF1, CFL1, DHX9, PTTG1IP, TTC12, DCTN2, HNRNPA0, NPM1, SLC20A2, NUCLEOLIN, DBI, CRK, PIN4, PIK3R1, PURB, RAB7A, IRS1, LTV1, RPL7A, JAML, TRA2A, TMTC2, COBLL1, TUBB, RBP5, PEAK1, TLN1, ZMYND8, HNRNPR, HSPA5, SRSF1, TCHH, PBDC1, C11orf52, MAPK3, CCDC6, CBL, RPL8, RBM10, NONO, HNRNPK, CILK1, FUBP3, PEBP1, YES1, PCBP1, NCKAP5, PCDH18, TCP1, NANS, EPRS1, PLCG2, SLC35D2, ERP29, SRC, RAD51C, PPHLN1, INPPL1, ZNF687, NUCB1, SRSF11, YTHDC1, STK36, PRKRA, PPA2, HNRNPC, HBS1L, NEDD9, MDH1, CERKL, DNAJC2, G3BP2, ANKRD26, ARF4, ELAVL1, MAPK11, YWHAZ, ROBO1, ZYX, RALY, PRRC2C, MNDA, CAV1, RPS21, FKBP4, MRPL19, ILF3, GAD1, ERBB2, CFAP298, MPP1, GPRC5B, GOT1, ERCC6L, SYK, HIPK3, CTNND1, RIN1, HSPA4, GTF2F2, LPP, BCS1L, PRPF31, PPP5C, DDX5, TNK2, ADGRG6, LAMP1, SBNO2, FAM171B, HABP4, SHB, CRACR2A, TMED10, PDLIM5, DCXR, IQGAP1, NIPSNAP1, SLC38A10, SON, GCN1, RSF1, CDV3, LCK, PTPN11, G3BP1, RPS11, PALMD, TENT5D, DRC11L, ANKS1A, PTPN6, GOT2, KIF5B, PRDX1, TNS3, RPL17, STIP1, ATP1A1, SPATA22, MAPK14, WRNIP1, EML4, AKR1A1, FGFR1, FGFR2, MAGI1, TJP1, LGALS2, ACE, CHERP, HNRNPU, PSMC1, CACYBP, TJP2, CCDC50, TARS1, ENAH, C5orf15, CRKL, UROD, DNAJC8, PIK3R2, SLC39A3, MATR3, AKAP8, RBM14, EPHA3, CPD, HSPE1, SRP14, EIF1, RPSA, TWF2, SNRNP70, ACOT7, ZNF207, SERINC5, NRG1, JAK2, HNRNPL, GMDS, HSD17B4, DPYSL3, PTK2, CYCS, NDUFB10, TNFRSF19, CTTN, PPP1R12A, EPB41L2, GAB1, SSH2, PLD3, RABL6, HSPA4L, CHSY1, BAG3, SDCBP, SYNJ1, SPRY4, SHTN1, ROBO2, FAM20B, PTPRA, RAD18, SUGT1, ANK3, HSPD1, RPS2, ACLY, TAOK1, MAPK13, NUDT5, SCAF8, RASAL2, CEP89, PITHD1, RIPK2, FXR1, CPSF6, SH3PXD2A, ISYNA1, PDLIM3, MYH10, TPX2, CSNK2B, CFL2, DOK1, CDK5, PRP4K, ATP5F1B, RCN1, OCLN, BCR, SRSF9, PHF6, TOM1, CDC5L, PLCG1, SSB, SFPQ, FLNB, CENPE, ABLIM1, AMOT, HNRNPDL, ENO1, CCDC110, PRKCI, NKD1, GJC1, SLC1A5, TUBA1C, CAVIN2, RERE, DGAT2L6, TXNRD1, HSPA8, U2SURP, H4C1, ABL2, STAT3, CYB5R3, CNN3, PARD3, CD99L2, ABCG8, MARCHF5, SNAP29, SPTAN1, ATXN2L, FUS, MATCAP1, POF1B, CPNE3, STAM2, ABI2, EPHA2, PLPBP, EPHB4, PDGFRA, STOML3, WIPF2, SLC4A1AP, PPP1CA, SEC16A, KRT18, CASKIN2, CLTC, SH3GLB1, F11R, LSR, RPL35A, PMS2, EEF1B2, MAPK1, SF3B2, AHCY, NAXD, CUL2, PPP1CB, PDXDC1, MAPK12, SRRM1, SLC14A2, KRT8, PHB1, HNRNPA2B1, RPS13, GPRC5C, GRB2, RPS17, DBNL, SPAG7, VDAC1, SPTBN1, GAB2, ALDOA, EPHA7, EPS8, EIF4A1, NEB, WASL, CGN, PPIA, SPRY1, YEATS2, EPHX1, SLC38A2, SET, YWHAE, PDLIM1, LASP1, RBM3, CRIP1, NCK1, MAPK9, FRK, EPHB3, PYM1, CRIP2, FAF2, TRIM28, ANXA11, PDCD6IP, CDK2, TMEM106B, HNRNPUL2, NPHP3, DDX18, APLP1, TBCA, SPRY2, HMGB1, PCDH7, ANXA5, TPR, PXN, ATRX, ACTN1, MPZL1, SRRM2, VSTM4, RPL21, NHLRC2, PGAM1, ZCCHC9, HP1BP3, RBBP7, ISOC1, APP, RAB13, TAGLN2, MTHFS, PPA1, PRPF8, PFDN6, ANXA1, BUD31, AHNAK, LMNB1, SYNCRIP, ATAD2, SF3A3, SMC3, EIF2S1, BAIAP2L1, HYDIN, OGA, TOM1L1, NUCKS1, MAP1B, VCL, LAMA4, PTPRZ1, DLG1, PTBP1, CORO1C, TBCB, CALU, PGK1, AKR1C2, RPL38, PALLD, RAN, NUDT3, TOM1L2, FGFR4, RPS10, SRSF3, CD2AP, IMPDH2, EPB41L1, STAM, KRT19, FLOT1, DHX15, PKP4, SIRPA, LYN, LIMA1, PCYT2, PSMA6, GADD45GIP1, SDC1, INCENP, SUMO1, MYH9, RFFL, KHNYN, HSPA6, ZCRB1, TMEM192, HNRNPA3, PPP1R18, ECI2, PDAP1, DCBLD1, CLDN11, ATG101, IFNGR1, SRSF7, PHPT1, TKT, LIMCH1, ABL1, HNRNPD, EFHD2, PFN1, RPS24, GSTP1, PJA2, DNAJA1, KPNA6, LMO7, GUK1, PIKFYVE, CSTB
Column: 41698_2022_296_MOESM2_ESM.xlsx-pYome-Gene_name
Caption: We were able to quantify **1**  Supplementary_table_1

Paper: PMC9296622 (part 6 of 6)
